Paper: PMC9575828
Gene lists read by software from the paper's tables and supplementary files (Rummagene). Names were converted to human gene symbols, whatever the organism studied; row order is not kept.

Column: medi-101-e30741.nxml--Gene_symbol
Caption: ≥10. The names, abbreviations and functions for these hub genes are shown in Table **3**  Summaries for the function of 11 hub genesCOL1A2COL3A1SPARCPCOLCECOL8A1SERPINH1COL8A2COL6A3LAMA4LOXL1COL5A2
Genes (11): COL1A2, COL3A1, COL5A2, COL6A3, COL8A1, COL8A2, LAMA4, LOXL1, PCOLCE, SERPINH1, SPARC
